Paper: PMC5682244
Source: Rummagene, which extracts columns of genes from supplementary tables. Genes are given as human symbols even where the study used another organism, and not in the table's order.

Column: NIHMS867395-supplement-1.docx-0-gene
Caption: HiSeq 2500 using a 100 cycle paired end protocol. More information is provided in **Supplementary data**
Genes (20): ASXL1 BCOR BCORL1 CREBBP CSF3R CTCF DMD EZH2 IDH2 KIT KMT2C MED12 NECAB2 NRAS PHF6 RUNX1 SMC1A SUSD2 TENM2 U2AF1
